Paper: PMC3086567
Source: Rummagene, which extracts columns of genes from supplementary tables. Genes are given as human symbols even where the study used another organism, and not in the table's order.

Column: v1.xml-Table_1-Primer
Genes (5): F3, F5, F2, ATP5PF, CD1D
